Paper: PMC12220976
Gene lists read by software from the paper's tables and supplementary files (Rummagene). Names were converted to human gene symbols, whatever the organism studied; row order is not kept.

Column: jciinsight-10-187683-s173.xlsx-Figure_1F-Unnamed_1
Genes (1035): ODR4 EIF2B1 EIF5B CD5 SMIM15 UBASH3B DDX52 UHMK1 ROCK1 STRN3 ATP5IF1 RPL35 PPT1 LANCL1 TMSB4X BST2 CCDC102A ATP2B1 SPEG CSRNP1 AAMP CLEC1A STAT6 OASL FDFT1 RIOK3 BPNT2 PCDHGB1 TENT5C B4GALT7 ARMCX3 POMT1 LMBR1L HSPA12B FPR2 TGFBI SSBP4 TIFA ATP5F1B FADS1 CHPF CD274 ELP1 TSPAN5 ITGAX TMED10 SAPCD2 RPL38 OSTM1 CSF2RB COL4A1 MAP2K3 ABHD14A MPEG1 MYLIP CEP120 POLR2L CSNK1G2 TMEM87A BTBD2 ESCO1 CD8B ADAMTS10 EVI2B HAUS5 SEC61B ZFTA SLC6A4 GALE PAFAH1B2 NDUFA2 ARHGAP22 ADGRA2 SLCO3A1 C1QTNF3 XPO1 PIK3C2A CIC NIPSNAP3B SSR4 ZXDB SERPINE2 RNF144A ISG20L2 FUNDC2 SLC25A46 NUFIP2 OAS3 TAB2 ECHS1 RAB43 DYNC2I2 SELPLG SERPINH1 RPL28 ITGB2 FEM1C FKBP1B IRAK3 CCAR2 WDR77 CDC42SE2 MAPK9 RNF11 GDA MLLT1 MDN1 PIGQ CD8A TMEM87B CD200R1 MED11 GDI2 SQLE NRP1 TVP23A HDGFL3 PPHLN1 FCRL5 MCRS1 SAT1 EGR1 RFXANK SMIM29 FGF11 TNFAIP6 SHC1 PIAS2 COQ9 EIF2S2 RNF220 CDK5RAP2 TRMT1 GPR18 RAB11FIP1 IL36G TPSB2 DUSP5 CASP1 PRKCH NDUFA12 SLC12A5 PRICKLE1 HCCS STARD3NL TENM4 TMEM143 RRS1 SREBF2 MPST PRXL2B TTC39B EIF5 MTCH1 RPL36 PTPRC ARL8B TIMM50 NAA50 RPL8 RPS19 RPS3 HAUS7 HAVCR2 M6PR PMVK ARHGEF40 KIAA1217 POLD1 MALT1 VOPP1 MAPKAPK3 IGSF6 TRMT112 TUBGCP5 NPDC1 TUBB2B PRPF40A AACS KLRC1 ADAMTS1 RNF130 VAV3 ARHGAP33 GAN GPM6B ATP5F1D NDUFA7 KDR CLSTN1 CD53 DPM3 CYRIA UQCR11 TLN2 HAS3 NME6 DUSP10 MAPK8IP1 BBC3 RPS28 CAVIN3 SCYL1 DIS3L COLGALT1 CPE SENP2 AP3S1 FBXL5 ACAT1 DNASE1L3 ZDHHC20 NPEPL1 FDX2 MED22 PSMG3 APLP2 FAM199X FBXL6 RPS27A USP18 NEMF SH2D2A UBXN7 GNA13 MVK CEP250 APEX1 SLC25A32 UNC5A CTU2 FCER1G DHCR24 SFR1 ENTPD7 GM2A TXNDC15 KIFC1 TBK1 VPS26A PDE4A PICALM SSC5D CSNK2A1 ACLY PSD S100A4 FBXW5 TIGIT CC2D1A NFKBIL1 TMX4 USO1 RNF115 CLU ATP6AP1 MED16 RBM34 GNGT2 STK26 FKBP14 PCYT2 SOCS4 CCR1 SLC30A1 LRCH1 LCP2 CUTA SIGMAR1 PTK2B TMEM64 CD300LF CYCS TOLLIP RPIA RPL32 MOGS AP1M1 RPS26 HSD17B4 RGL2 TKT CASP9 IPO7 TOP1 DNAJC21 RAB27A RPS18 PALM PEG3 SLC25A22 PLEK GINS2 PIF1 PURB RORA PALS1 RPLP2 GTPBP4 APOL6 PYGO2 WBP1L ACVRL1 XIAP SLC9A2 ZFPM1 TCEAL8 NOCT AXL DNAJC17 RAB32 GEMIN8 SNRPA FAM204A TOE1 GSAP CYP51A1 ZDHHC2 DBI SLC39A6 STK17B NAMPT ZRANB1 MRPS26 KCTD12 GK STARD4 ABCG1 FADS3 SNAP29 RUNX3 WASHC1 TMEM144 MRPL52 CADM1 LSS PPP1R15B NR1H3 PIP5K1C PLBD1 RCOR3 HCAR2 SOS1 CDC50A LEFTY1 SEPTIN7 CEP76 MMD TAB1 MMP13 RBM7 CMTM6 ARPC1B CENPV ZCCHC10 DRAM1 RAC2 ZC3H14 PTPN22 GTPBP3 SEMA4C B3GNT5 HAPSTR1 MTDH CD6 DOCK11 PPP3CB PCSK9 ARL5A COL6A2 ENDOD1 RPS23 SNX18 NENF SLC7A2 SRGN EXO5 HTRA4 MERTK CASP8AP2 RPL29 TMEM147 BTG1 CPEB4 BUB3 SMIM24 CREB5 NEK7 ITK ACAT2 HSPE1 ADAMTS9 SPPL2B MPHOSPH10 ICOS ETFRF1 NAAA MMP28 TM2D1 AGRN MSMO1 MOB1A FAM221B WDR18 DCTN2 MIEF2 SEPTIN5 PPP1R2 PSAT1 TPGS1 TMEM37 ARL6IP1 STK11 RIC1 DNLZ NDUFA11 PMF1 EEF1AKMT4 EPAS1 PLGRKT MAGOHB GDI1 CLEC4D ENTPD1 RAB6A IL6R CNDP2 RHOBTB2 TGIF2 CDK19 PDLIM2 JADE1 PYGL MPZL1 ARF6 TIMM9 SLC9A5 MAP4K2 CZIB SLC2A6 REC114 IL2RG MGMT CTSS HOXB13 CCS RBM27 PIMREG MUTYH PTPRJ ILK MT-ATP8 LAG3 GFER RPS15A BRD7 LRRC58 AGK CCN1 TAF8 SGMS2 TPCN1 AHCY RPL27A ROMO1 IL21R USP15 GNAI3 BLOC1S1 SMO RAP2A FBXL15 CDK5 NOP14 SNRPF GCNT1 LZTS2 UGP2 NME4 LINGO1 PAX2 STK3 ARHGAP15 RBP1 POLR2E NMRAL1 YWHAQ YIF1A UBTD1 RPL35A TIMP3 SLC25A51 SYT13 LPIN1 LBH TYSND1 DUSP16 CDC14A SGPP1 ABI1 CLN8 RPS20 ELL2 HIC1 ATP6V1C1 PRDX1 PAK2 GNPDA2 TTC39C CHTOP EIF3I IFT27 LYSMD4 FMNL2 PID1 CD86 FAM107B GBP5 INKA1 RNF121 RGS16 DDX41 UBA6 TMEM65 USP12 MMP12 MRPL17 GSTM2 DUSP9 IFITM1 DET1 PSME4 TBL2 ZAP70 ACVR1B THAP3 STX3 NIPA2 COL6A1 ITGAL MBTPS1 FAH SHFL H2AX PIK3R2 COL16A1 SENP3 DCTD COL3A1 TMED8 TBX3 TGM2 FBL B4GALT6 PHLDB2 RPS15 ZDHHC1 DDX6 SIGIRR TPP1 CD28 EVL SNX10 SYK CUL3 ERRFI1 GTF2H3 ICE2 HK3 GADD45GIP1 CNKSR3 RING1 EIF1AX LGMN DMAC1 STARD3 DISP1 GBP2 SUZ12 POGLUT2 DHX58 DNAJB4 NSDHL MVD APMAP TRIR ACAP3 CYP26B1 TOR3A METTL21A HBEGF MAPRE1 CASP7 CASP8 PKNOX1 RAN PTGS2 MGAT4A PIK3CB ESF1 SLC39A7 UBA52 PAG1 MAP2K4 APH1A AKT1S1 RPL37A CAMK4 BTG3 SPN PYCR3 SCAMP1 ARAP3 DLX4 NEDD9 AUP1 MTHFSD GALNT3 RGS1 DCTN1 NPM3 PECAM1 HSF2 PGLS EDEM1 RPS14 PELI1 DAZAP2 WDR75 RPS5 DIPK2A CD3E SLC11A1 MGAT5 ACAD8 NPPB CACUL1 FANCE NPTXR ATP13A1 ACTR2 FHL3 STARD5 RPS10 RHOT1 SREBF1 SGK3 YJU2 ZBTB10 MRPL54 ATRAID CD47 SCARA3 GGH IRF8 CCDC107 PRKCB FNIP2 TSPAN13 R3HCC1 TIMM23 ARHGEF3 MED20 COQ4 INPP5F SCOC GPR171 SLA TENT2 ATP13A3 OSBPL8 OSBPL9 LRRK2 ZFAND5 DPP7 PPP2CA GCAT QKI BMP2K RPLP1 ZFP91 CYRIB TIMM10B TSPOAP1 ADISSP SLC36A4 SHMT2 PRKCQ METTL14 CDYL PARP1 TRAF7 RPL15 EXOC6 FRMD8 YPEL2 RPLP0 MFSD12 SLAMF6 MAPK1 CREG1 TECR FAM219B ACSS2 GOLT1B GPC1 HDHD5 CHMP6 MBD3 USP14 IFNG ATP8A1 SELENOT RANBP9 FAAP20 PET117 AEBP2 ZFP64 NAA10 ZFYVE21 STX7 DISC1 LIF HUS1 ID2 SHTN1 UBE2G1 BLTP3B ITPKB SLAMF7 METRN EFEMP2 ISG15 ELOB IREB2 RPSA LATS1 MMAB OPA1 RPL10A LDLR RAD54B BTBD8 GPR137B B4GALT2 RNASEH2C KIF5B SLF1 FUBP3 PPP3R1 TNFRSF21 PLEKHA3 NUCB1 BMPR2 LYN REX1BD RAP1B KATNBL1 ACSL4 SLC19A1 RPS9 PPARG CXCR6 UAP1L1 CLEC12A UGCG ENTPD2 EIF2A CCT4 FMC1 BCL6B CCNE1 HIF1A PRNP GAMT PKN2 KCTD18 FBXO10 ABHD8 AGFG1 SUOX SEC16B ATAD1 CLASP2 H2AZ2 SAC3D1 PCNT CSDE1 RPL18A LRIG1 UBD RAB10 SPEN DOHH APCDD1 CDC42EP5 SLC35A3 GATD1 CROCC TUBA1B DHCR7 RFK TANK RPS2 HS2ST1 MTMR6 PLAA IRF7 YIPF4 CSNK1G3 ABHD16A CDK4 CDC25B NEURL3 TOB1 COMTD1 OGFR CCDC174 SPSB2 PLEKHH3 CLEC16A MARCKS SH3RF1 OR2V1 SOWAHC PTP4A1 INPP5A SLAMF9 ZC3H12C LAMA5 MAP3K8 OST4 CNNM3 RPL26 TRPM2 NANP PNMA5 MNS1 TMEM26 MRPL2 RPL41 GPR35 SH3GLB1 PRF1 FAM91A1 SWSAP1 HDC RPA2 HDGF FOSB TXNDC5 S1PR2 PLAC9 FDPS PRKAA1 COL8A1 PAK1 FANCL CLEC7A PSMA7 VAMP4 FBLN5 PWWP3A DCP1A SERPINB9 APPBP2 ARID5B CD38 LARP4 DNM1L WDR4 ACTR1B RLIM TM9SF3 MEIS3 ABHD17B RBM14 MAZ FADS2 PDCD1 MTG2 MLPH AREG RPS29 CCDC91 EIF2AK1 CDC42 RASL12 RPL13 ERBIN MAP4K5 PPP1R3B PMAIP1 SAMHD1 EMC8 IER5L ELF1 GALNT6 ERCC8 DENND5A ZGPAT WAPL HIPK3 APOLD1 DCPS TMEM161B SLC4A7 GOLPH3 INSIG1 USP20 FOS ETF1 MAP3K4 RETREG1 LHX6 POLRMT CCL3 SH3KBP1 EHD3 KLF6 GDF3 RAB8B MX2 MAF1 CD44 RPL31 MRPS6 CXCR2 SH3GLB2 ZBTB12 CLTC MVB12A LNPK E4F1 POLR2B ALKBH6 PITPNC1 SHOC2 ZNRF2 RITA1 RC3H2 CACTIN CBX6 NFYC PTEN ELOA MARCHF1 U2AF2 RPS6KA1 COQ10B GLE1 RPS17 ACAP2 COG4 NDUFB2 RPL37 RPS12 GOSR1 MT-ND2 MEX3C HSPA4 TMOD3 PPP1CB ATM ADCY3 TMCO6 CTSH BRD2 GRB10 GLIPR1 RPS21 MARK3 CPA3 PRPF3 TMCC3 TTLL5 SFRP1 ATPAF1 C1GALT1 CCDC167 POFUT3 GPX4 TMF1 NDUFA13 BABAM1 EIF4G2 MTPAP DELE1 WNT7B UNC13A PAFAH1B1 TBC1D9 SNX5 MSTO1 SMCHD1 APP DHX40 GTF3C5 DR1 OSGIN2 CELF4 LGALS1 EVA1B ATP1B3 WDR46 ITPRID2 POLR2I SSR3 KPNA3 UQCC2 RAD23A SLC4A2 TRAP1 PUS1 YOD1 PATL1 FGFR1OP2 TMX1 GATAD1 FKBP8 KDM7A RPS16 FLOT1 IL4I1 TEAD2 MYORG PAK4 UCP2 CDK17 PLXDC2 SHQ1 NKG7 TMEM222 SMCO4 COMMD9

Column: jciinsight-10-187683-s173.xlsx-Figure_1G-Unnamed_1
Genes (357): SLC30A1 SLC4A11 YJEFN3 CD79B SEMA4A KRT10 SNX10 TMEM63A NR2F6 STX7 SREBF2 PYCARD GPD1L CDC42SE2 UNC5A CD276 TTC21B ARHGAP1 CMPK2 B3GNT9 IRGM CD5L MTCL2 STAT1 SREBF1 CXCL9 SERPINA10 COL6A1 GNB4 LPIN2 VGF COL3A1 PRKCH GBP4 ACTL6A TSPOAP1 DSG2 H2AX SRXN1 FES TENT4A SPART ACAT2 HIC1 TENT2 TYROBP LGALS9 PDE4A KANK2 HCN2 CFAP57 PTGFRN MRGPRX2 DRAXIN GK NKG7 PRF1 NDUFAF3 FHL3 CD3D OASL DNMT1 ITK UBN2 SPRING1 TBXAS1 CYRIB PLD4 GFI1B M6PR RALBP1 KRT14 GIMAP5 CADM1 HTRA4 ARHGAP27 HAVCR2 LAG3 IL18BP BEND4 PDK4 GLI2 CPEB4 DOCK2 LYN PLAGL2 SPARCL1 ARHGAP23 PRXL2B AXL TLE1 HELZ2 PRNP GNAQ IKZF1 CCNG2 LDLR GBP2 INSRR PID1 CD274 PLEK ITGAX RIGI TUBGCP5 MOGS PSAP PYGO2 MYLIP CPA3 TTC27 SCARB1 FADS2 RSAD2 SLC15A2 GALE INKA1 IFIT3 CTSS DCTN1 TACSTD2 KRT5 PEX1 CX3CL1 CLIC5 CD38 LSM2 MPEG1 COL16A1 TUBB2B PITPNC1 ADD1 CRB2 NOL4L FKBP5 AHSG ICOS CCL19 MUC1 CYP1A2 PDE1B GNGT2 BHMT ARHGEF3 DHRS13 VAMP1 CMA1 SLC11A1 PCDHGB1 DENND4B SERPINA6 CD79A DHCR24 UBD TPSB2 PCSK9 PSD4 ACAP3 GPAA1 FAH JPT2 NPTXR MAP3K8 DGCR8 DENND2D DUSP9 SLC35A3 RAC2 CTSH PPP1R12C IDO1 PDF CARM1 DEPP1 AJUBA LPIN1 PTPRC NRIP3 KBTBD4 METTL25 AGRN CYP51A1 VARS1 FGB NPDC1 COLGALT1 DSP ARHGAP15 HYAL2 CD8B SELENOI ALB PMVK LCP2 SYK LRIG1 IL2RB TXNDC5 ACVR1B CRTC1 CPSF1 CD8A ISG20 CLEC7A IFI44 CLEC12A SEMA6B SLAMF8 DEGS2 COL6A2 TDO2 NELFA SLC16A1 HCST SLC25A19 TOR1AIP1 MOV10 KLRC1 MUTYH USP18 POLR3B OAS2 PHLDB1 HTRA1 DLC1 ITGAL PDGFRA HOXD10 ZFTA PRDX1 IL6R EVL IRF1 CNPY4 SAPCD2 COG7 THSD4 GBP6 CTSG ITGB2 LCK CD19 SIGMAR1 ZBTB7C FDFT1 SPTBN5 DDB1 RBMS2 ACLY BLK VMP1 CPE FCRL5 NLRC5 TICAM2 IFNG FOSB OTC SYT13 SYDE1 SLC2A10 FCER1A TRIM47 CREG1 CTNND2 UBASH3B BMP1 SLC45A3 B3GNT3 AHRR IRF7 OAS3 CLSTN1 LMNB1 SLC17A6 PDCD1LG2 TMEM268 TOR3A ENTPD2 RRS1 RUFY3 PIP4K2B ISG15 LGALS3BP RNF130 ILF3 KCTD12 HK3 TNS2 GTPBP3 SNX19 DHX58 AKR1B10 TNF MVD COPA KAT5 LSS CD2 SLC39A10 FASLG DHCR7 SLC25A22 PPARGC1B TMSB4X KDR SH2B3 RIC1 TAF1B SQLE PRKCB HRG NAA20 ANKRD40 PGAP1 PSTPIP2 ALOX15 ID2 TPCN1 PLAU CR2 ARAP3 MBTPS1 ABHD12 FGD5 COL5A1 GOSR1 PZP FADS1 EXOC6 PYGB ATXN7L3B PHACTR2 SYCE2 APOC3 SLCO3A1 CD53 LIPA CXCR6 STK26 TIMP3 RGN RAB11FIP4 EFEMP2 FPR2 TVP23A LTB TMEM161B PLGRKT HGF APOA1 TPSAB1 TGM2 CYRIA ABCG1 AQP1 CD27

Column: jciinsight-10-187683-s173.xlsx-Sup_Figure_3E-Unnamed_1
Genes (24): OTC PDZD2 SLC25A19 BLK SERPINA10 FGB TDO2 APOA1 MS4A1 CR2 PIGO KCNA5 BHMT RGN HRG ALB SERPINA6 BACH2 TMEM144 CYP1A2 PDK4 CD79A AHSG AQP7
